Gene lists read by software from the paper's tables and supplementary files (Rummagene). Names were converted to human gene symbols, whatever the organism studied; row order is not kept.

Genes (5): TREML4, SPRYD4, FGF16, CLDN8, OR2G3
Column: Data_Sheet_1.docx-2-Name
Caption: females; 2 months to 178 months-of-age were enrolled in our SFB study (Supplementary Table **S1**)  Click here for additional data file

Genes (124): SH3BP2, SHC1, CDC42, YWHAQ, CARD11, CD5, DOCK2, PTPRC, SKAP1, PTPN22, ARHGEF6, SKAP2, VAV3, ARHGDIB, FYN, PTPRJ, ZAP70, CD8A, SYP, PLCG1, PTPN6, CBL, LYN, CISH, RAP1A, MAPK1, JUN, NFATC2, CD3G, STK39, GRB2, TXK, CTNNB1, NFAM1, RASA1, CD3E, DBNL, DEF6, WIPF1, ENAH, PAG1, SH2D3C, NEDD9, PSTPIP1, RASGRP2, TUBB, ITK, PRKD2, GRAP, PTK2B, CD19, NUCLEOLIN, PTPN3, VAV1, CREBBP, CD2, DLG1, SYK, MAP4K1, LAX1, SLA, ELK4, RASGRF1, AKT1, CD4, CBLB, PSAP, TRB, PRKCQ, SLA2, PAK1, GAB2, PPP3CB, SRC, PTK2, PKN1, ACP1, EVL, ITPR1, WASF2, JAK3, VASP, STAT5A, CD2AP, ARHGEF7, PXN, TUBA4A, CD81, GRAP2, SOS2, CD247, LIME1, FOS, SH2D2A, SOS1, GIT2, CEBPB, CRK, RIPK2, FCRL3, LAT, WAS, HOMER3, BLNK, LCP2, CRKL, PTPN12, TRAT1, MAP2K1, MATK, DUSP3, NCK1, KHDRBS1, MUC1, CD3D, STAT5B, DNM2, SIT1, CREB1, ABL1, UNC119, FYB1, HDAC7, SHB
Column: Data_Sheet_1.docx-4-Gene_Symbol
Caption: females; 2 months to 178 months-of-age were enrolled in our SFB study (Supplementary Table **S1**)  Click here for additional data file

Paper: PMC6034559
